Paper: PMC9991002 (part 4 of 6)
Gene lists read by software from the paper's tables and supplementary files (Rummagene). Names were converted to human gene symbols, whatever the organism studied; row order is not kept.

Column: supplemental_table_s5_ddac264.xlsx-rMATS_gp3-Unnamed_1
Caption: are potentially contributing to EDMD, given their functions. All results can be found in **Supplementary Material, Table S5**  Click here for additional data file
Genes (2343): EEF1D, MCM8, TMCC1, USP34, PIP5K1C, LIG1, STAC3, CHTF18, CEP44, GSTCD, AACS, SAP130, ZBTB44, DISP1, MARCHF7, PLEKHO1, DMAC2, TAB3, DNAH14, STRN4, PORCN, CCDC57, STRADA, NPM1, ANGEL2, NMRK2, RNF34, VEGFC, TMEM175, UBE2V1, MICU1, FAM131A, BIRC6, DHX35, LIMCH1, PNPLA4, SLC4A7, ZFP90, ZFX, RAPGEF1, GULP1, PKHD1, TSEN15, ANKRD10, ABI3BP, PNPLA8, USP16, WASF1, NEO1, TMEM141, AGBL3, ENO3, CFB, NT5C, EAF2, SUGP2, TPCN1, ZNF471, RHBDF1, WIPF2, TMEM94, RANBP10, RPN2, NECAP2, PRELID2, RCHY1, LARP4, NAPRT, BMP1, IFT20, VSIG10, FAXDC2, CDK19, ACADVL, OSBPL9, GSN, ARHGEF37, BCLAF3, TMEM14B, CDC14A, ARMCX5, UBXN2A, KATNB1, DOCK1, HACL1, PDLIM3, COBL, ABLIM3, LIMK2, MED23, COL4A4, GRIP2, COL25A1, CLK4, STAMBP, AKT1, FBXL3, EVC2, CCDC136, ZNF573, DNAJC16, NEDD8, ABRAXAS2, CLCN2, NR2C2, MACROH2A1, WIPI2, ZNF155, TCIRG1, BBS1, SERPINB6, RAD54L2, STAU1, UBE4B, IFITM10, ZFYVE21, TMEM184B, CLTCL1, WDR59, RBM41, WDR20, MAGI1, ZNF562, GATD3, PFKFB3, TBC1D19, RDH5, CERS5, ZKSCAN8, COL21A1, KLHL18, TRIM35, ATP5MK, BIVM, USP28, MINDY3, PAFAH2, LGMN, ATP11C, RPP14, GLYR1, NEDD4, TCF3, GGT5, NGLY1, ARMC8, PRPF39, AP2A1, ZNF431, MAGI3, CC2D2A, TACC2, SCN8A, ZKSCAN5, RND3, EIF4A2, SLC30A5, ARRDC1, PPA2, PCNX1, ORMDL1, RSRC1, SMC6, USP5, TMEM126A, ADGRG1, ZNF655, FYN, NSRP1, ILDR2, MRPL55, GK, FTSJ1, RNF135, TOR1AIP1, NDUFB2, CIC, KTN1, ACTR3B, ARMC2, CSPP1, TBC1D9B, TRIM24, RTKN, NF2, ABCC10, PDCD4, SOCS7, ABCA1, UAP1, ACOT8, BTN2A1, ALPK1, CHD4, SEC24A, PLEKHA6, ZNF266, EXOC7, FBN1, LRCH4, UBP1, PARPBP, APBB2, SNED1, PLEKHA4, RAP1B, FAAP100, OGFOD2, UBE2J2, FTH1, USP33, UEVLD, TBC1D8, CLIP2, ARIH2, TAF1, SLC37A3, SMARCA1, MAST4, TPM4, PPFIA1, PTRH1, RAB15, STXBP6, BICRAL, TP53I11, OSBPL1A, NR2C1, BBX, ACTN4, CTTN, ZDHHC13, CASP2, PLD2, DNM2, DPF3, TRPM4, MYO9A, MTMR14, HMGXB4, RPH3AL, COL7A1, TRA2A, RBIS, INPP5K, DRP2, CAMKK2, SLC35A1, ADGRL4, MIA2, PPP3CC, PHB2, REEP3, NLRX1, SPATA7, GLCCI1, DHRS4, DDX39B, ZNF559, SLC20A1, ADAMTS9, MACF1, WARS1, CLASP2, RREB1, HEPH, TMEM263, DBT, OXR1, COL19A1, MTHFSD, HJV, AGTPBP1, SENP1, IL17RC, ABLIM1, ABCC1, STING1, GALNT11, ENDOV, CREM, CORO1C, ANAPC15, DENND1B, MICALL2, MPP3, ADSL, PTP4A2, FRS2, DNAAF2, C8orf33, ZNF180, FUS, AFTPH, SLC50A1, TK2, ELAPOR2, METTL3, MTCH1, SFI1, DXO, CLTC, MAP4, LARS1, PTBP3, SSBP2, KLC1, MEAK7, ZMYND8, ZNF383, HEATR5B, COX11, CDKL3, DPY19L4, TPST1, DCTN4, PTP4A3, ZNF215, IZUMO4, PALM, XRN1, HERC1, CCDC39, PHOSPHO2, EZH2, TMEM164, RMDN2, CLASP1, PLCE1, HYCC2, PAFAH1B1, GLA, PDPR, MLLT1, HIC2, LATS1, NF1, UNKL, MBNL2, ZNF561, GGCX, DUS4L-BCAP29, TBC1D32, KCNAB2, HSD3B7, SOS1, XPA, TARS2, LMBR1, INTS8, CENPH, DNASE1, RAB28, CHRNA1, PPP2R3C, TRIM8, LIMS1, SENP3, CEP89, IRAK4, TMPO, PCMT1, QPCTL, SNRPA1, TBC1D5, SHMT2, GOLGA8B, ANKRD36B, ZNF37A, FAM76A, SORBS1, CAPRIN2, SLC35B1, EEF2K, HM13, SH3KBP1, CARF, EP400, GAB1, KIF1B, STAT2, CAP1, BMAL1, DGKI, NUDT14, MDM2, GMPR2, FNBP1, LZTR1, NUP214, ZNF567, CLIP1, ARHGEF40, CASS4, CLSTN1, EBF3, WWOX, NPRL3, EFR3A, TNNT3, DENND1A, SEPTIN11, ACAA1, HEY1, EYA4, NAALADL2, PRR16, KATNAL2, MAMDC4, CROCC, TCF12, MYL5, PLAAT5, RGS14, CLDND1, MIB2, RBBP6, PPP2R3B, SYVN1, MANBA, KLHL8, BTN2A2, NDUFB1, CARD19, GPATCH11, ZSWIM8, VPS29, NRXN2, CCND3, SLC25A29, PRKD1, C19orf44, GOLGA2, DIPK1A, ZNF786, ATAD2B, ATP1B3, ZNF507, ZRANB3, ELAVL2, GOLGA3, COASY, EBPL, POMT1, CC2D1B, ZMYND11, N4BP2L2, DICER1, RRP8, PRDM15, RBM33, BEST3, SPATS2, FERMT2, RAB6A, GMPPA, NAPEPLD, TMEM79, PHC3, XIRP2, AASDH, DCUN1D1, NAV2, EMP3, CCSER2, APIP, GABBR1, SMAD5, TFB2M, NDUFV2, MPP4, RNF146, ZNF684, AGRN, DDB1, ALKBH6, TEDC2, PHLDB2, ST7, MCCC2, LONRF3, LGALS1, ZNF845, SOD2, INTS13, SLC66A2, CYRIB, ARRB1, AP2B1, NUMA1, SNRK, CLHC1, ANKRD12, EPS15L1, MRPL43, AURKA, ARFGAP2, RNF121, PHLPP2, SPATA17, TXNRD1, D2HGDH, MYO18A, METTL23, SSRP1, NDRG3, PIGG, SLC26A6, SPATS2L, GPM6B, HDAC7, TDP1, ACAP2, ACAA2, CDK5RAP2, NUDT5, SMARCA2, NUDT2, ATG13, ATP7A, ATG10, PFKM, FBXO7, INO80, ETFA, SMPDL3A, DUSP19, GLI4, AKIP1, LAMA4, MEAF6, FBXW11, EEFSEC, FAM151B, LIME1, BCL2L11, DCAF10, PPM1M, HEG1, NEIL2, GSKIP, CERS6, CPSF7, MLST8, SIDT2, MMS22L, CRCP, ELMOD3, USP25, ZEB1, DOCK9, GLUD1, MTX3, ACAD10, IWS1, GNB1, DDR1, RNMT, ZNF783, MICA, ARMC10, PTH1R, DDX46, HYAL3, RBMS1, NETO2, DNAAF11, POC1B, PLEKHA1, FIGNL1, POMT2, DTX3, INSR, FBXO9, CTNND1, TAMM41, DYRK1A, TYW5, C1RL, TTC13, PPP2R2D, TRIP10, PPRC1, ARHGAP23, STRIP1, PDE4DIP, FLNC, GMIP, SLC43A3, PRDM5, TM7SF2, RBM23, PAAF1, STIM2, AXL, SUCO, GPALPP1, RBM25, RFT1, AKT2, EXOC3L4, C2, TCTN1, GABARAPL1, MACROD2, MAN2B1, MSL3, TXNDC11, PLAAT4, ATG4D, COBLL1, PREPL, PPFIBP2, PPP4R3B, PPP1R12B, R3HDM2, DDX5, DZIP1, ITGB1BP1, LMF1, TMEM116, BNC2, VCAN, ZNF433, SYTL2, NMRK1, IRF7, PLOD2, MYO1D, PRKDC, ZNF506, GRAMD2B, STRN, PPM1A, ST7L, COL12A1, RAPGEF2, RHOT2, RSPH3, JMJD7-PLA2G4B, GBP1, TMEM39B, L3MBTL2, CCDC43, HOOK3, MINAR1, DENND5A, DNM1L, HEATR5A, PEX2, G2E3, CCDC66, ZFC3H1, FXYD6-FXYD2, HNRNPA2B1, PARP2, BCLAF1, SLC66A3, AAK1, MFN2, NT5M, ZNF532, CAPN3, PSPH, IL4R, FPGT-TNNI3K, SKA2, PPIL6, ETV1, ASAH2B, REXO2, TNNT1, LTBP3, CALD1, MAPKAP1, RUBCN, CDH13, ZNF286A, TMEM178B, MAPK8IP3, TPRG1, CCP110, MYO1E, BRCC3, CDKL5, BMF, POMZP3, PPM1D, U2SURP, USP45, NPIPA1, SEMA4F, MECR, FKTN, ZNF875, G3BP2, NUP62, LARS2, STIM1, CHTOP, ZNF707, TMED2, DRC8, RANBP17, TANC2, TBCE, TMEM38B, ALG6, SKP2, PI4KB, PRP4K, MBD6, HEXA, PKIG, BBS9, NCAPD3, BCS1L, CPEB3, SLC35D4, HSF1, HSD11B1L, MYPN, TRAPPC13, ICA1L, CEP170, SLC7A2, BEND6, HSF4, CMC2, TCF20, WDR7, AP4M1, HMGN1, STRBP, ZNF300, SLC25A19, TLE3, FAM168A, NRF1, ZNF418, KMT5C, ACTR2, TRIM2, VRK3, ERMP1, FAIM, WDR19, RAPGEF6, ST3GAL5, TCERG1, TPM3, LGALS8, SPIN1, ACTB, ING4, GPT, KHDRBS3, FKBP1B, PAM16, CDC42BPB, DHODH, ISYNA1, KDM4B, AMN1, MMP28, NUSAP1, ATP2B1, U2AF1L4, SS18, ZCCHC10, ZNF232, TARBP1, DAG1, SRP9, ERRFI1, GBF1, BAG6, ITGAE, ANK2, PXK, ZNF584, BRF1, TNRC6A, KIF3A, NAGLU, DCP2, GINS3, SLC41A2, ABCC5, GNE, AK2, PDCD10, MAPDA, ZNF23, SIRAL2, ELOC, RICTOR, RHBDD2, COA8, SIRAL1, SLC2A8, RHPN2, ECHDC2, ZNF880, CCHCR1, FBXO25, DPF2, LARP4B, NDUFS3, ADAR, IFT122, DENND6B, NBPF1, ZNF780B, SLC35A3, MAP3K12, DEPDC5, CYP2R1, B4GALT1, CCDC32, ZNF347, IFFO1, TP63, CCNL2, GORASP1, CACNA1H, PRDM2, RNF38, BAZ2A, DALRD3, VIPAS39, LRRC27, ZNF274, KLHL24, CUX1, TRPC1, SLC25A45, XG, C3orf18, GRK4, PSME3IP1, CNNM3, P4HA2, ZFP62, MDM4, NLRC5, NOTCH4, ANKAR, POLR2F, DCTN1, CIMIP2B, ADGRB2, ZDHHC7, SH3PXD2A, DPM2, ZNF641, EIF4E2, ADAMTS6, CLCN6, PRKRIP1, POPDC3, CTU2, RIPK2, C2orf76, IL15, MYCBP2, ZNF213, MSRB3, NOL10, PIGX, NVL, CYB5R1, CEP164, CHD9, BTRC, ALS2CL, QTMAN, PDE2A, SDR39U1, FAM135A, MOGS, SPATA18, DHRS11, NEB, ZNF135, ITGA7, UMPS, UNC45A, ZNF675, ZBTB35, UBQLN1, NADSYN1, FLNB, FUZ, PRRX1, LIMA1, SEC31A, ADAM17, VDR, MKNK1, LRRFIP2, WNK1, NDUFAF6, MFF, LDB3, ZNF207, SNX14, MIOS, SFXN4, GLYCTK, RPS24, USP37, SLC38A10, PABIR2, DOCK10, MUSK, ARSA, GOLGB1, DBI, MYL3, GPR155, MLIP, UNC50, RTN4IP1, ARID4A, MYO5A, PAQR6, CAMK2D, USO1, RAD52, PDCD6IP, MAP9, ANLN, ACSS2, PITRM1, DPM1, NADK2, ZNF780A, MYO19, SPOUT1, XKR8, CNOT10, TPD52L2, AIRIM, WDSUB1, ARID1B, HARS2, SLC2A11, RRBP1, SLC25A14, ENO1, USP47, SLC12A7, EDA2R, TMEM62, ABHD16A, MAPKAPK5, FZD3, DZANK1, CACNA1S, RPS15A, ZC3H7A, ZEB2, KANSL3, POSTN, KDM6A, UBE3A, RGS11, GATAD2A, FAM24B, PLSCR3, PTPRF, PMS2, NAA16, TOM1L1, FSD1L, DSN1, GIGYF2, TASOR2, EHBP1, UPF3A, TMEM53, TSGA10, PKP4, TMEM63B, ZNF468, POT1, LCORL, ANKRD26, MRPL2, RABGEF1, ROBO1, VEGFB, NSFL1C, GANAB, STK36, HDAC8, ZNF124, RPRD1A, EDRF1, ODF2, EPS8L2, NOXA1, SULF1, CASKIN2, ATXN7, PITPNM2, MAGIX, ADAM32, ULK3, PLPP5, SECISBP2, TSNARE1, IFTAP, GGA1, PAPOLA, ZFP2, TM7SF3, YBEY, POMGNT2, MTHFD2, CFAP44, LPAR6, SLC25A40, ARB2A, DENND10, YPEL4, RAI1, CHEK2, PPIP5K2, RPGRIP1L, KCNC4, ACACA, ERCC5, RASSF4, TTC23, INSYN2A, ICMT, SPTAN1, PRMT2, IMMP1L, WDR11, KCTD10, MAMLD1, ADD1, DBF4, MZF1, POLD4, DCUN1D2, WDR91, ARHGAP39, CDKN1A, IQCB1, PACSIN2, FYRD1, OBSCN, MAP2K7, NECAP1, IQCH, SCARB1, SRGAP2C, ELP6, MPPE1, ZC3H14, ERC2, FAM227B, MIF4GD, WDR45, ATG16L1, PDE10A, HEMK2, IFT88, NAA60, BRCA1, CLYBL, DRC3, ZNG1F, DPP4, AFG3L2, ZNF528, DIP2C, RNF138, HPS1, CMTM7, ADAMTS10, LDAH, NASP, EGF, CAMK2G, HLA-A, SDHAF2, DHX33, TBC1D4, AMOTL2, PRKAR1A, AGFG1, DAB2, APC, FNIP2, B3GALNT1, CSNK1G3, SRGAP2B, GAA, GET1, EXOG, BCAS3, SERF2, ARHGAP4, CD46, TBC1D16, XRCC3, MPC1, STK40, NUBP2, APTX, CTDSPL2, TRMT10A, ACER3, ZDHHC16, PSTK, PTK2, TTC7B, IQGAP1, PKM, AKR1E2, SNX13, PANK2, WWP1, CPS1, SEC14L2, SGK3, DCTD, ATP11B, LCLAT1, SRPK2, PTS, IKBIP, IDE, ERCC3, ZNF530, EXD3, DCAF6, TGIF1, CPTP, RMDN1, DCUN1D4, TCEAL8, BOC, NEK11, DNAJB14, L3MBTL3, FLAD1, SPAG16, ATM, ASCC1, FBXL8, SDF4, ADAM15, CRELD1, ANKS6, NUCB2, NBPF15, STPG1, SLC9B2, ZNF451, MFSD1, GALK2, MAN2A2, NEK10, AS3MT, SETD5, EEF1AKMT2, FAM53C, TDRD3, ZNF420, GRK3, FCGRT, CMKLR1, LRRC23, HMGN3, MTRR, IFT38, FGFR1, METTL25B, ZNF521, TUT4, MSH3, BCAT2, DENND4C, PIKFYVE, ITPR1, KSR1, NRCAM, CEP43, SMC5, RIDA, APLP2, PARP11, SNUPN, CCNYL1, ACP1, MKNK2, LTBP4, OPN3, NCAPG2, BMPR2, ELP2, EIF3G, TKT, CAMKK1, SULF2, ABTB1, FAM193B, AMPD2, FNIP1, EHBP1L1, ZWILCH, MADD, CERT1, ARHGAP26, MGLL, IDH3G, SFXN5, ECE1, ASPH, RTEL1, PPIP5K1, EPB41L3, DRAM2, ATP10D, SH3D19, B4GALT6, ALDH3A2, PPT1, MUTYH, MOV10, LY6E, HP1BP3, BLOC1S6, NEK1, UBAP2, GALT, DOCK7, NBPF26, ZZZ3, FAHD2B, SETD4, AZIN2, SPEG, PHLDB1, MRTFA, ZNF140, SNRPN, NNT, EPB41L2, ZNF611, AP1S2, DYNC2H1, VWA5A, SORBS2, RBM5, ADAMTSL5, ZNF44, KANSL2, TEAD3, CNOT2, TTC14, LYRM1, CYP20A1, GUSB, ANK3, ZMIZ2, FMNL3, RGN, CHCHD5, R3HDM1, NAP1L1, STARD3NL, GGA3, CFH, ADD3, SLC44A2, CEP290, CFAP410, MYH10, NCOA6, GPBP1L1, ZNF100, LAMP2, REEP1, ISCU, MST1, AKR1C2, RUSC2, SPG7, AMBRA1, ZNF415, DPH1, TNFAIP2, FAM228B, ZNF577, FHOD3, TVP23C-CDRT4, DDIT3, UTP20, ZC3H13, PNKP, FUOM, CABP4, TRIP6, ANKRD36, CIAO2A, C10orf143, ZMYM1, EED, ZNF578, CSAD, SENP6, AHI1, HPS4, CCDC7, SAMD9L, ERLIN1, SLC38A7, TVP23C, POGLUT1, PCM1, ACTG1, FBXO4, ACAD11, CDPF1, ZNF827, B3GLCT, NPL, ZCCHC8, IDNK, VDAC3, LIMS2, PIGB, COL5A3, SYNE3, VCPKMT, TFPI, CDC42BPA, CTDSP2, FRMD4A, GSDME, CEP70, TBC1D7, PISD, USP42, CIP2A, GIGYF1, CAMKMT, HMBOX1, HSD17B10, OSGEPL1, JMJD1C, MORF4L2, TNNT2, DHRS1, C1orf54, ARHGEF11, CSTF2, POLM, RPAIN, ATP2B4, CPLANE1, TTLL5, MICU3, MLF1, PLAGL1, DYSF, CRYZL1, MATCAP1, LPIN1, GON4L, GAB2, DLGAP4, ABCA2, CHLSN, TNRC18, CARM1, SUN1, NME6, PRDM8, PGPEP1, KIFC3, MAP4K4, CTSZ, SLC29A1, CPPED1, ALG5, MEF2A, GALE, TECR, WASHC2C, PLD3, CGRRF1, PRKAA2, ZNF7, PARP12, DUS1L, YTHDC2, ARHGAP17, ZNF419, ZNF253, NABP1, AP3S2, NCOA7, CCDC191, ZNF239, PXN, ZSCAN32, MEF2D, DGKZ, ALG8, ZNF484, RILP, ANKFY1, KCNMA1, PPP3CB, SNPH, DRAM1, MGST2, RTN4, PITPNC1, TTI2, TM6SF1, GTF2IRD1, SPG21, TCEA1, PLEC, DERL3, DYRK1B, NAV1, SLC25A23, TATDN3, NPEPPS, MROH7, FGFR4, ZNF740, VKORC1, TEX9, PTPRM, MCFD2, RPS6KA4, MARCHF1, DEF8, LPP, IVNS1ABP, MTDH, JMJD6, AKAP13, TUBGCP6, PBRM1, ATP6V1H, VEZT, SSR2, PKD2, BEST1, FANCL, CSNK2A1, BLVRB, FBXO8, METTL26, RABL2B, TOM1L2, EFCAB14, EML6, AKAP9, ANXA2, VLDLR, FAM169A, SMG1, ROBO3, BCL2L12, CHD1L, RALGAPA1, SPAG9, NQO2, STYXL1, CYTH2, GNPAT, PPP1R3F, DARS2, PSAP, DGLUCY, ATE1, ZNF226, TMEM230, LRRC42, RWDD3, MYSM1, CASP3, TRRAP, SLC25A26, RPE, RPL17, PPP3CA, RNASEH2B, DHRSX, PTPN12, OSBPL6, SEC16B, FBXL4, SYNE1, ZNF814, KIF9, SMC2, ZDHHC3, RAB30, BIN1, HACE1, DYNC2LI1, SLMAP, TAS1R1, MEGF10, LRP8, ANKS3, TRIM65, SRGAP1, MTMR3, LRMDA, ECT2, ZNF354B, CENPU, FGD4, CEP131, ZBTB20, UBA1, ZNF446, RAB26, TMEM8B, SSH3, NME4, ALPK3, OSBPL3, SETD6, MARK4, TNK2, AP3B1, ZNF320, ZNF3, PICALM, LRRC75B, ZNF160, TMEM258, TMEM25, ABI1, ITGB5, REPIN1, CLTA, ABI2, LETMD1, VPS13D, RFC2, SMYD1, SERHL2, SPIDR, SSH1, CRACD, MTFR1, PLD1, CCAR1, HDAC10, ATXN2L, PYROXD2, FXR1, FER, SIPA1L1, ZNF329, HOOK2, MYL6, ERCC6L2, RFWD3, THRB, MYT1L, GSE1, DCTN2, TPM2, MICAL2, RNH1, ZNF544, NRG1, ABCD4, TAF1C, PDE4D, THSD1, DZIP1L, C11orf68, PAN2, AMT, INIP, GORAB, C18orf54, BLTP1, CC2D1A, CAMK1, THADA, FBXL2, JMJD8, ABHD18, AP2M1, LAS1L, RPS6KL1, WBP1, RASAL2, EXOSC3, ZNF772, PLCD4, STXBP1, CDK11A, KCTD17, PGM2, CAST, PLCB4, DIP2B, HAGH, EPB41L1, DMAC2L, TCOF1, MLLT10, SERAC1, FCSK, ZNF83, THNSL2, COL8A1, ZNF362, KIF21A, SCAI, POLR2J3, VEGFA, POLB, ZFAND4, IKZF5, TMEM150A, ZNF276, PSEN2, DOP1A, TMEM107, TPRKB, ZNF26, STXBP5, DDHD1, AFG1L, RPRD2, FBF1, TMEM245, APBB3, ARHGEF12, TTN, TSC22D2, ZNF585A, MET, DENND2C, ZNF664, ZDHHC21, ZGPAT, FMNL1, CDK10, PKN2, XRRA1, MLH3, LTBP1, PTER, DMXL2, C1QTNF1, ITGB1, DEDD2, ANAPC10, YAP1, NEDD4L, IFNAR2, PIGO, AMPD3, MIER1, P2RX5, TFDP1, UGGT2, IGSF23, SBF1, KIAA0586, ZNF254, HTR2B, MPDU1, CELF1, EEF1AKMT1, POLE, ZNF502, LMLN, SCAPER, PFKFB4, MBD1, GOLIM4, WASHC5, KIF16B, FBL, PHACTR2, ATOSA, FGF5, VASH2, EHMT1, NRL, UBE2D3, MRPS11, YY1AP1, DST, MEF2C, SGCE, STK25, PPP1R12C, SLC25A30, CDC14B, MTO1, SIX5, PSMG4, C14orf39, PTPRS, THTPA, DCAF8, HES2, CAD, NBPF12, ZNF236, CIT, ADPGK, SH3YL1, CCT6B, KLHL35, WWP2, DLG4, ZNF267, CNIH4, CLEC2D, TAF12, PHYKPL, CCDC82, UBE3D, TRIM36, TIAM2, TBC1D1, RBFOX2, XPO6, DSE, ARHGAP21, TIMM17B, CHCHD7, NUDT17, CDK5RAP1, FMN1, COL16A1, RALGAPA2, MEGF6, ADCK1, TMEM87B, ABCC9, SIM1, DPP7, CPEB2, RPAP2, FBXL22, SCMH1, GOSR2, MFSD8, FBRSL1, GEN1, ETAA1, XRN2, PSMC3IP, SCAMP5, NDUFA10, ABITRAM, SLC38A9, COL13A1, PCBP2, WHR1, SKIC2, GDPD5, MXRA7, ANKRD11, RNF213, EIF3I, GAPVD1, PRUNE2, CDC42SE2, UBR4, FASTKD3, TMEM161B, ANAPC11, ARFGAP1, RBM26, PALS1, EGLN1, BAIAP2L2, PIEZO1, MINK1, MPDZ, KRABD4, ZNF302, ITGB3BP, FGGY, THOC5, UBR3, CACNA2D1, ANAPC16, MTCL1, SPART, ATG16L2, USP8, ANTXR2, PLSCR1, GPATCH2L, PRDM4, PMM2, KIAA1217, TMEM138, PARD3, KLHDC4, KMT2C, PHF14, PDLIM7, TBL1XR1, ACO2, ATG4A, PPP1R12A, STAG2, TBC1D22B, RANBP3, TM2D1, HSD17B1, CHRD, ATP5MJ, SLC4A5, DHTKD1, GOLM2, TOP3B, LRRFIP1, ACOT9, SETD9, CTSH, EVI5L, DDX60L, ADGRE5, QSOX2, ZWINT, ANKDD1A, SLC23A2, SUPT20H, SLC30A6, MMP24OS, ADAMTS14, INTS6, NPR2, COP1, NDUFAF1, FBXL6, ETFBKMT, STARD3, IDH3B, QARS1, YJU2B, BCL9L, FRMD6, IRF3, CHFR, GRHPR, G6PC3, TMEM260, FCF1, IKBKB, DMD, MYLK, DNAJC10, COA1, RFX2, SH2B1, YWHAE, NFASC, TMBIM4, WASHC2A, CARNS1, RABEPK, PFN2, NCAM1, ANK1, ESRRA, PLPP1, MTMR1, MOK, DHX40, SHF, MTMR2, GRB10, SVIL, MYO1B, CMC1, EDEM2, LRIG3, TRPM7, PGM3, PRDX1, FOCAD, SELENON, DCAF11, TBC1D14, UBA3, SHMT1, EIF2D, WASF3, MARS1, RGS3, MMAB, CTBP2, P3H1, PLEKHG7, LMO7, LSM14B, TSC2, AP1B1, KIDINS220, UCKL1, KAT7, STXBP4, PQBP1, ARAP1, MYL1, SERGEF, PBX3, LLGL1, TOP3A, ZNF211, NOD1, EPN2, CALU, L3MBTL1, APP, TPM1, PHF20L1, STRN3, PATZ1, DHX57, MALT1, ARHGAP9, CFAP70, QKI, CDK2AP1, ALKBH2, ZBED11, AOPEP, COG1, CSGALNACT2, ECI2, ZNF112, POLL, LZTFL1, LRRC14, MBNL1, ZNF692, SNX19, SFMBT1, CSDE1, IL20RB, NACA, PTPRK, YAF2, RHOT1, RBBP8, SAT2, FBXW2, ENOSF1, KRIT1, ACYP1, THOC2, CEP63, CDK20, FANCM, RIPK1, PDE8A, RAB24, PVR, PIP5K1A, SELENBP1, NUBP1, PPIH, ZFYVE19, ZSCAN30, GFPT1, HDAC11, PARP16, MICAL3, KYAT3, NDRG2, AGFG2, VPS13B, POLI, ITPRID2, OFD1, ATP2C1, DNAJC7, SEC16A, BICD1, NPR3, PGAP2, PARL, SYNRG, WNT5B, NUP54, CARD8, FLACC1, TCAF1, C1orf105, AUP1, FBXO16, GPSM2, DUSP18, SANBR, AGAP1, CCDC77, UBXN11, CDCA3, NSD2, SUGP1, FANK1, LAMA2, XPNPEP3, WIPF1, SLC37A4, SLC7A6, HECTD1, INVS, PDLIM5, SPIN3, SMTN, SLC43A1, ZNF793, CNPY4, SLC9D1, DTNB, OPLAH, PLPPR2, FAM114A2, GSAP, ZNF778, MPHOSPH9, ELP1, PRPF18, NAV3, DYRK3, HMGCL, PXMP4, PEPD, SH2D4A, ARK2N, PUF60, SLC38A6, ZNF79, FADS3, ZNF566, FAM13A, TMEM135, ASAP1, S100A6, LEPR, TANGO2, EARS2, PCCA, CCDC24, BCL7A, CEP192, RCE1, COQ6, BTAF1, RAP1GDS1, ANXA11, ELMO2, PHKB, GOPC, CNTRL, GOLGA4, HIBCH, CHTF8, AMY2B, PCNT, ZNF75A, RBM7, PHYHD1, CDIN1, CCNJL, SEPTIN2, BAZ2B, DENND4B, EMC8, CARD9, SNX9, ZNF490, RECK, SEH1L, ENTPD6, ARHGEF1, CAMLG, NEK3, ATL1, SLC67A2, WDR27, OGFOD3, NMRAL1, PTPN13, ANKRD28, RNASET2, COX20, TEDC1, ARL6IP4, ERBB3, LRCH3, HSD17B14, HFE, NSUN4, NPNT, FN1, CLK1, TATDN1, DTNA, C5orf34, NOL8, VAMP4, SACS, TMEM45A, BRD8, TRAPPC8, EYA1, HLA-B, SEPTIN9, TTC7A, SPAST, UNC13B, FAM111A, TUSC3, ZFYVE16, RIF1, PIGQ, RCC1, PIBF1, WSB1, TTC12, SMUG1, CPSF4, HCFC1R1, WDR47, MYBPC1, ERMARD, MAPK12, IGSF22, CNNM2, CFAP69, CDIPT, BSCL2, SEPTIN7, SLC12A6, PXMP2, RABGGTB, HELZ, VAV2, ATP13A3, FLNA, RPL22L1, UQCC1, ITSN2, TRMT2B, TTLL3, INTS6L, KLHDC10, DCAF1, TRNT1, ABHD14B, PDCD2L, TMEM234, PRPSAP2, NDEL1, CCDC169-SOHLH2, LRBA, HS1BP3, TMEM129, SMURF2, TRAF3, TPD52L1, ZNF518A, STX3, RNF10, POLR1D, PPFIBP1, PUS1, RTN3, RPGR, WASHC3, SMARCA4, PTGR1, AFF1, ATP6V0B, KCTD9, DCLK2, HDAC6, VAMP7, TAF1D, RAB34, FTO, SBNO1, WIZ, SDCCAG8, DDI2, CEP78, ZNF559-ZNF177, ZNF615, NOA1, P4HA1, MYO6, SLC3A2, ZNF195, MARK3, SMG7, NEXN, LY96, ATP9B, ARPC4-TTLL3, ZNF438, CYLD, PRRT4, DNAH5, TSLIG1, MED13L, COQ8B, ZNG1E, PACRGL, CLDN12, ARL1, ABHD3, PIGV, HIRIP3, CCDC91, FAM227A, AP1G2, ACHE, ERC1, SCUBE2, ANKHD1, RPS6KC1, ANKRD36C, APEH, SRRM1, SCARF2, BARD1, RIPOR1, SLC4A2, FIGN, PPHLN1, TOP6BL, RTTN, PRMT7, ENAH, RBMX, TPCN2, SIRT6, ZNF639, DCAF15, PIK3CB, HYI, NXF1, MSI2, ZKSCAN3, PTBP2, TTC28, ZDHHC6, SH3GLB1, LPAR4, EFHC1, SPHK1, HDAC1, PPIL2, PPM1F, TSPAN5, ZHX3, RABGAP1L, RAPH1, RIMKLB, ZNF618, PIN4, TNS1, SMARCC2, GANC, CEACAM19, ADORA1, SENP5, SLC25A3, P2RX4, ZNG1B, IFI27L1, PARD3B, DDX19B, LIN54, PLSCR4, ZSCAN26, HDAC9, ADAM9, PKIA, PPP6R3, MEIS1, PLOD3, RNF167, ANXA7, NT5C2, GPRASP3, PSIP1, DHDDS, DDX55, PALLD, USP54, DGUOK, SEC14L1, MARCHF3, COPZ2, ZNF410, RAB4A, NAT1, PPIL3, RNF123, KANSL1L, PUM2, HSPG2, TCF4, ZNF133, GPD2, ZNF568, C2CD5, HERC2, CCDC34, NTM, CHMP1A, ERAP2, RHOA, SPOP, TYW1B, PALM2AKAP2, RPS9

Column: supplemental_table_s5_ddac264.xlsx-DEXSeq_G1-Table_S4_Results_of_DEXSeq_Analysis_in_all_samples_G1
Caption: are potentially contributing to EDMD, given their functions. All results can be found in **Supplementary Material, Table S5**  Click here for additional data file
Genes (367): AUTS2, NUP88, PRR3, SYNJ2, MTIF3, TCEAL9, ELP4, USP39, VDAC2, RPAIN, UBE2D3, DECR1, AP5M1, CDIN1, AVL9, ZEB2, RERE, DEGS1, PUS7L, MRPS7, HSPH1, LPGAT1, EML6, USP7, CEP295, ARHGEF7, HYCC1, NPR3, RCAN2, RPS6KA5, UNC13B, PADI1, FIS1, VWCE, TRA2B, TALDO1, PEA15, ITPR1, VPS13C, TXNRD1, CCDC80, TRPC1, POLR1D, NBPF9, EPB41L2, ENOSF1, KDM5C, EZH1, GSDMD, SRRM2, SPECC1, TGIF1, RMDN1, RYR1, RABEP1, PSMB4, APRT, DGKI, MMP16, WDR33, METTL3, ITGA5, CNDP2, PLCE1, TM6SF1, AIFM2, SMAD7, ADCY3, XPO1, RDX, ACKR4, AZI2, BLMH, ATP5F1B, CCT2, VDAC1, CLTC, INPP4A, SPART, TIMP1, RPL37A, TAP1, KAT8, SULF1, POMZP3, SRPK2, DMAC2, DUSP11, PTX3, HNRNPR, SATB2, MTREX, LAMC2, SNX18, HMGA2, CSF1, CCDC50, NAP1L1, NBAS, STAMBP, ZFYVE19, POLR2H, PDLIM3, IPO9, JADE2, PPM1G, C4B, YWHAB, STAT6, WIPF3, BZW2, PSAP, SNRNP40, ARHGAP12, CLK1, ASPH, RHOBTB3, REEP1, DES, GANAB, PHKB, SEC24B, TMEM218, OSCP1, CDKAL1, BSG, SEM1, SAMD11, PRKCZ, CD36, AKAP6, NUBPL, MORF4L1, CFL2, FGFR1OP2, INTS6, C2CD3, SH3YL1, RPL37, RHOA, PIGN, PLEKHA4, GULP1, CANX, DYNC1H1, CAST, SLC20A2, SELENOW, CUX1, PRPF40A, NEB, COG2, RNF144B, CCZ1, TASOR2, ANKRD36, SYTL2, ASAP1, ABCC2, CREBBP, IGHMBP2, NUTF2, CD63, FNIP2, SYNE1, LONRF1, RPLP0, JPH2, PANK4, RAB21, PZP, RTTN, COL9A3, CENPV, PCM1, TMEM119, TRDN, CDYL, CAMSAP1, MYSM1, CNN2, CORO1C, PKD1L2, C11orf24, KIAA2013, ECHDC1, BLTP3B, HACE1, STARD4, SLC8A1, GNRHR, SPTAN1, MKLN1, GOLGA8B, C14orf39, FLNA, NEGR1, TUBA1A, TMEM220, FAM13A, BCL2L13, TRAPPC2, KLHL24, FAM204A, OBSL1, NIT1, PHF20L1, CCDC25, TMEM50B, STK24, CLNS1A, CNOT1, MORF4L2, UBL5, AK2, TBC1D22A, PREPL, CASS4, GPR107, PRKCSH, FHOD3, GET1, JCAD, IGFBP3, LMTK2, HSPA12B, HTRA1, MRPL18, CRIM1, BBIP1, SLF1, CLEC2B, EVI5, TUBA1B, RPS27, SERPINF1, ZNF880, ZNF211, NCAM1, EXO5, RELN, WDR4, RBM33, ATP5MC1, RPAP1, GLS, NLN, ACTR3C, LAMA3, CEP70, ARCN1, RPL31, TCEAL4, MYL1, TUBB6, DST, ATG16L1, CEP95, MTX1, COX7A2, COL12A1, LGALS1, NAP1L4, DAPK2, SEPTIN7, EEF1A1, ERBB2, XRCC5, DNAH14, EMP3, AK5, ZBTB38, NCAPD3, RBM45, MUSK, CTDSPL2, LEMD2, LYST, IDH1, DDHD1, RPL27, FAP, TPM1, KCNN3, GSN, IL13RA2, LARP6, TYW5, TARBP1, TRAPPC2L, NBPF19, FANCI, SELENOP, PHF2, FNDC3A, PSMD1, COQ8B, ENO3, ACTC1, PML, TSLIG3A, SET, MDM4, NBPF11, EDF1, RNF141, RCCD1, VAC14, MYDGF, OTUD5, NUP205, PHC3, TCEAL7, DTWD1, EPB41L4A, KIDINS220, MSRA, HNRNPU, ARMH1, TNNC2, RPL24, PDIA6, MRS2, INPP4B, RAD9A, ZFHX3, FGF14, IQSEC2, FBLN2, RBM24, DNAJC19, RPL12, AFG3L2, RPS4X, SEC13, CASK, PTGR1, TAGLN, STK25, B4GALNT3, DAZAP1, PRUNE2, DYNC1I2, CDNF, CTNNB1, OPLAH, TET2, EHD1, SUPT20H, FAM234B, ANXA6, MTHFR, ANXA2, GPR137, ATG10, PRRX2, UBXN4, CCNC, UQCRC1, FAR1, IL15, RPAP2, VEPH1, FEZ2, GREB1L, HINT1, SERPINH1

Column: supplemental_table_s5_ddac264.xlsx-DEXSeq_G1-Unnamed_1
Caption: are potentially contributing to EDMD, given their functions. All results can be found in **Supplementary Material, Table S5**  Click here for additional data file
Genes (368): VWCE, RPAP1, PRR3, PLCE1, RPL12, GSN, COG2, KCNN3, FNIP2, RCCD1, C4B, AIFM2, C11orf24, ZEB2, CANX, RPL27, RHOBTB3, OTUD5, TASOR2, IL13RA2, C14orf39, TGIF1, FLNA, TRDN, NPR3, NLN, NUP88, TM6SF1, TNNC2, ENO3, RYR1, HTRA1, SPTAN1, RPAP2, VEPH1, FAR1, ECHDC1, MSRA, CLTC, AUTS2, ANKRD36, AK5, OBSL1, JPH2, RNF144B, FGF14, TYW5, EEF1A1, PSAP, COQ8B, HYCC1, ZNF880, CAST, XPO1, TALDO1, UBXN4, PZP, CENPV, DYNC1I2, KLHL24, MYSM1, HACE1, NEGR1, FHOD3, SELENOW, IPO9, PRKCZ, RTTN, KIDINS220, NCAM1, PDLIM3, SEC13, ACKR4, CNOT1, GULP1, NAP1L4, EMP3, STAT6, NBPF19, BLTP3B, ANXA6, DYNC1H1, SEM1, ZNF211, RPL24, UNC13B, CAMSAP1, CDIN1, ATG16L1, NAP1L1, INPP4A, DMAC2, ENOSF1, NBPF9, EPB41L2, CCZ1, SERPINH1, PREPL, LEMD2, VAC14, MRS2, CCDC80, MYL1, INPP4B, CNN2, CLK1, CLNS1A, PHF20L1, TMEM119, TRAPPC2L, FIS1, MKLN1, SYTL2, OPLAH, SAMD11, RPL37A, PCM1, BSG, XRCC5, UBL5, PML, IQSEC2, IGFBP3, ARMH1, SNX18, MORF4L2, MMP16, TUBA1A, DGKI, HNRNPR, SUPT20H, NUTF2, RELN, SEC24B, RCAN2, CFL2, DTWD1, ATP5MC1, WDR33, CDNF, POLR1D, AP5M1, PRKCSH, COL9A3, ARHGEF7, SRPK2, TMEM220, HSPH1, PADI1, POMZP3, SELENOP, IGHMBP2, RPLP0, MYDGF, FGFR1OP2, PANK4, DAZAP1, FANCI, CDKAL1, SERPINF1, RPL31, JCAD, ACTR3C, HMGA2, LYST, EML6, NCAPD3, VPS13C, SMAD7, LMTK2, TRAPPC2, DAPK2, LPGAT1, TUBB6, TUBA1B, VDAC1, ATG10, TPM1, TARBP1, GPR137, STAMBP, SET, ATP5F1B, COL12A1, TET2, GNRHR, PTX3, STK24, YWHAB, EXO5, TBC1D22A, DNAH14, RNF141, COX7A2, RABEP1, SYNJ2, CRIM1, ASPH, CSF1, MORF4L1, TCEAL9, LAMC2, MDM4, MTIF3, PRPF40A, FAM13A, CCT2, TIMP1, METTL3, ITGA5, ADCY3, ARCN1, ZBTB38, KIAA2013, FAP, VDAC2, PTGR1, PRUNE2, AKAP6, PSMD1, BLMH, DECR1, MUSK, CD36, AVL9, GET1, FNDC3A, RERE, LGALS1, ARHGAP12, RMDN1, EDF1, EPB41L4A, FAM234B, SNRNP40, CCDC50, PUS7L, AK2, DST, ITPR1, SH3YL1, B4GALNT3, LOC102724560, EVI5, SULF1, SRRM2, RHOA, NUBPL, BZW2, GOLGA8B, DES, CCDC25, RPL37, TAP1, CEP295, ACTC1, TMEM50B, PSMB4, EZH1, UQCRC1, PHKB, RPS6KA5, CDYL, DNAJC19, MTX1, SEPTIN7, TRPC1, SATB2, TCEAL7, CD63, LAMA3, RPS4X, AFG3L2, NUP205, SYNE1, CTDSPL2, MRPL18, GSDMD, HINT1, MTREX, RBM45, JADE2, ZFHX3, BCL2L13, CEP95, WDR4, TMEM218, HNRNPU, MTHFR, PKD1L2, FAM204A, PHF2, BBIP1, ABCC2, CLEC2B, USP39, POLR2H, GPR107, REEP1, C2CD3, PRRX2, PDIA6, GREB1L, CTNNB1, NIT1, CUX1, FEZ2, IDH1, ANXA2, GANAB, RAB21, TCEAL4, USP7, NBAS, FBLN2, PPM1G, RBM24, CNDP2, RAD9A, KDM5C, CREBBP, SLF1, UBE2D3, IL15, KAT8, ELP4, WIPF3, PLEKHA4, OSCP1, PEA15, SLC8A1, TRA2B, RPS27, ZFYVE19, APRT, TAGLN, CASS4, AZI2, INTS6, NEB, SLC20A2, CEP70, NBPF11, ASAP1, DEGS1, GLS, RDX, STK25, ERBB2, EHD1, STARD4, CCNC, RPAIN, MRPS7, DDHD1, PHC3, RBM33, SPART, CASK, CORO1C, PIGN, TXNRD1, HSPA12B, LONRF1, LARP6, TSLIG3A, SPECC1, DUSP11
